Paper: PMC7394371
Gene lists read by software from the paper's tables and supplementary files (Rummagene). Names were converted to human gene symbols, whatever the organism studied; row order is not kept.

Column: pone.0236928.s001.xlsx-Sheet1-UP_456_Genes
Caption: than 2-fold expression change. These genes included 456 upregulated genes and 64 downregulated genes (**S1 Table**)  List of significantly altered genes.(XLSX)  Click here for additional data file
Genes (413): ABCA1 ABCA6 ABCB4 ABCC9 ABRACL ACADL ACTA1 ACTA2 ACTC1 ACTG2 ACTN2 ADAMTS1 ADAMTS12 ADAMTS3 ADAP2 ADGRG1 ADM ADORA3 AHNAK AIF1 ALOX5AP AMPD1 ANGPTL2 ANKRD1 ANKRD23 ANO2 ANO6 ANXA1 ANXA2 ANXA3 ANXA4 ANXA5 AOAH ARG2 ARHGAP11A ARHGAP29 ARHGDIB ARHGEF6 ARPC1B ASB12 ASB5 ASPM ASPN ATAD2 ATF3 ATP2A1 ATP6V0D2 ATP6V0E1 ATP8B1 B2M B3GNT5 BCL2A1 BGN BIRC3 BTC C1QA C1QC C1S C3 C5 C5AR1 CA13 CA5B CALCRL CAPG CAPN2 CASQ1 CASQ2 CAVIN4 CCDC160 CCL2 CCN1 CCN2 CCNB1 CCNB2 CCR1 CD14 CD180 CD1C CD36 CD37 CD44 CD48 CD53 CD59 CD63 CD68 CD80 CD84 CD9 CDK1 CDK15 CENPF CH25H CHI3L1 CHL1 CHRDL1 CKM CKMT2 CKS2 CLEC4A CLEC5A CLEC7A CLIC1 CLIC2 CMTM3 CMTM7 CNN3 COL11A1 COL12A1 COL14A1 COL1A1 COL1A2 COL3A1 CP CPVL CRYGS CSF1 CSRP3 CTHRC1 CTSB CTSD CTSE CTSH CTSK CTSS CXCL10 CXCL13 CXCR1 CYBB CYTH4 CYTIP DAB2 DCN DEFB1 DENND2C DES DIXDC1 DLGAP5 DNA2 DNAH11 DNASE1L1 DOCK11 DOCK2 DOCK8 DPP4 DPT DRAM1 ECT2 EDNRB EFEMP1 EHD4 ELK3 EMP1 EMP2 EMP3 ENO3 ENPEP ENTPD1 EVI2B EYS F3 FABP4 FABP7 FAM111A FAP FAS FGL1 FHL1 FLNA FN1 FOLR2 FXYD5 FYB1 GAB3 GADD45A GAL3ST4 GFAP GGH GIMAP8 GLB1 GLDC GLIPR1 GMFG GPNMB GPR34 GPR65 GPX1 GSN HAVCR1 HCLS1 HEBP1 HEPH HGF HNMT HP HSPB1 HTR2B ICAM2 IER3 IFI44 IFI44L IFIT2 IFIT5 IGFBP2 IGSF6 IL10RB IL13RA1 IL18 IL1R1 IL1RN IL33 IQGAP1 IRF5 IRF9 ITGAM ITGB2 ITGB6 KDELR3 KERA KIF11 KIF18A KIF23 KIF2C KLF6 KLHL31 KNTC1 LAPTM5 LCP1 LCP2 LGALS1 LGALS3 LGALS3BP LGALS9 LMOD2 LMOD3 LOX LOXL2 LPL LPXN LRRC39 LUM LXN LY86 LYN LYVE1 LYZ MAP2K3 MCM6 MCOLN2 MCUB MEDAG MGP MGST1 MKI67 MMP1 MMP12 MMP19 MNDA MOB3C MPEG1 MRAS MSN MSR1 MTMR8 MVP MYBPC1 MYH15 MYH3 MYH7 MYL1 MYL2 MYL3 MYO1E MYO1F MYOF MYOM1 MYOT MYOZ1 MYOZ2 NCAPH NCKAP1L NDP NEB NEDD4 NPVF NRAP NRP1 NUSAP1 OPRK1 OSMR OSTN P2RY12 PALLD PALMD PAQR3 PARP14 PARP3 PARP9 PBLD PDGFC PDLIM1 PDLIM3 PECAM1 PKHD1L1 PKIB PLA2G7 PLAAT1 PLAC8 PLAU PLIN2 PLOD2 PLTP POPDC3 POSTN PPP1R3A PRCP PRKCD PRR13 PRRG4 PRSS23 PRTG PTPN6 PTPRC PXDNL PYGM RAB13 RAB32 RAC2 RARRES2 RCN1 REST RGS1 RGS10 RIGI RIPK2 RNASE4 RNASE6 S100A10 S100A11 S100A6 S100A8 SBSPON SCARA3 SCPEP1 SERPINE1 SFT2D2 SH3BP2 SHCBP1 SHISA5 SLAMF6 SLC12A4 SLC15A3 SLC29A3 SLC35G1 SLC37A2 SLC43A3 SLC7A7 SLCO2B1 SLN SMPX SNAI2 SNX10 SOWAHC SPP1 SRL ST8SIA4 STAT1 STAT3 STK17B SUCNR1 SVEP1 SYK TAX1BP3 TBX15 TFEC TFPI TGFBI TGFBR2 TGIF1 THBS1 TIMP1 TLR1 TLR10 TLR3 TLR4 TM4SF1 TMEM182 TMSB10 TNFAIP6 TNFRSF1A TNFRSF21 TNFSF10 TNNC1 TNNC2 TNNI1 TOP2A TPM3 TRDN TRIM38 TRIM5 TSPAN6 TTK TTN TXLNB TYROBP UBE2C UBE2L6 UCP2 VASH2 VSIG4 XIRP2 ZNF214

Column: pone.0236928.s001.xlsx-Sheet1-DOWN_64_Genes
Caption: than 2-fold expression change. These genes included 456 upregulated genes and 64 downregulated genes (**S1 Table**)  List of significantly altered genes.(XLSX)  Click here for additional data file
Genes (58): ADAM23 ATP13A4 CALB2 CARTPT CHRNA6 CHRNB3 CNTNAP1 CPNE4 DHCR24 DHRS7C DPP10 ELAVL2 ELOVL3 FABP12 FGF12 GNG4 GRIN2A HSPA12A HTR1B INA ITIH2 KBTBD3 KCNA2 KCNC2 KCNH7 LGI1 LMO3 MEIG1 MSTN NDST4 NEFH NEFL NR4A1 NR4A2 NRN1 OPALIN OPCML OPN4 OTOR PCP4L1 POU4F1 PTCHD4 RASGRP1 RERG RIC8B RIMKLA RPH3A SCN1A SERINC4 SGPP2 SLC17A6 SLCO1A2 TMEM163 TNR TTC39C UNC13C VSNL1 WDR31

Column: pone.0236928.s002.xlsx-Sheet1-HALLMARK_ANGIOGENESIS
Caption: genes contained in each gene set, and ranked the genes by relative expression change (**S2 Table**)  Expression change rankings for each gene set.(XLSX)  Click here for additional data file
Genes (22): APP COL3A1 COL5A2 FGFR1 FSTL1 ITGAV JAG1 KCNJ8 LPL LUM NRP1 PGLYRP1 POSTN PTK2 SLCO2A1 SPP1 STC1 TIMP1 TNFRSF21 VCAN VEGFA VTN

Column: pone.0236928.s002.xlsx-Sheet1-HALLMARK_HYPOXIA
Caption: genes contained in each gene set, and ranked the genes by relative expression change (**S2 Table**)  Expression change rankings for each gene set.(XLSX)  Click here for additional data file
Genes (135): ACKR3 ADM ADORA2B AK4 AKAP12 ALDOC AMPD3 ANGPTL4 ANKZF1 ATF3 ATP7A BCAN BGN BNIP3L BTG1 CA12 CASP6 CAV1 CCNG2 CDKN1B CHST2 CHST3 CP CXCR4 DCN DDIT3 DDIT4 DPYSL4 DTNA DUSP1 EFNA1 EFNA3 EGFR ENO1 ENO2 ENO3 ERRFI1 EXT1 F3 FAM162A FOS FOSL2 FOXO3 GALK1 GBE1 GPC3 GPC4 GPI GRHPR GYS1 HDLBP HK1 HK2 HMOX1 HOXB9 HS3ST1 HSPA5 IER3 IGFBP1 INHA ISG20 JMJD6 JUN KDELR3 KDM3A KIF5A KLF6 KLF7 KLHL24 LOX LXN MAP3K1 MIF MYH9 NAGK NDRG1 NDST1 NEDD4L NFIL3 NR3C1 P4HA1 P4HA2 PAM PCK1 PDGFB PDK1 PDK3 PFKFB3 PFKP PGAM2 PGF PGM1 PGM2 PHKG1 PIM1 PKLR PLAC8 PLAUR PLIN2 PNRC1 PPARGC1A PPFIA4 PPP1R3C PRKCA PYGM RBPJ RORA RRAGD SAP30 SDC3 SDC4 SELENBP1 SERPINE1 SLC2A1 SLC37A4 SLC6A6 STC1 STC2 SULT2B1 TES TGFB3 TGFBI TGM2 TIPARP TMEM45A TNFAIP3 TPD52 TPI1 TPST2 VEGFA VLDLR WSB1 XPNPEP1 ZFP36 ZNF292

Column: pone.0236928.s002.xlsx-Sheet1-HALLMARK_INFLAMMATORY_RESPONCE
Caption: genes contained in each gene set, and ranked the genes by relative expression change (**S2 Table**)  Expression change rankings for each gene set.(XLSX)  Click here for additional data file
Genes (124): ABCA1 ABI1 ACVR1B ACVR2A ADM ADORA2B APLNR AQP9 ATP2A2 ATP2B1 ATP2C1 AXL BTG2 C3AR1 C5AR1 CALCRL CCL2 CCL22 CCR7 CD14 CHST2 CLEC5A CMKLR1 CSF1 CSF3 CSF3R CX3CL1 CXCL10 CXCL8 CXCR6 CYBB DCBLD2 EDN1 EIF2AK2 EMP3 F3 FPR1 FZD5 GABBR1 GNAI3 GPC3 GPR183 HAS2 HBEGF HIF1A HPN ICAM1 IFNAR1 IFNGR2 IL10RA IL1B IL1R1 INHBA IRAK2 IRF7 ITGA5 ITGB8 KCNJ2 KIF1B KLF6 LCK LCP2 LDLR LIF LPAR1 LYN MARCO MET MSR1 MXD1 MYC NDP NFKB1 NFKBIA NLRP3 NMI NMUR1 NOD2 OPRK1 OSMR P2RX4 P2RX7 PCDH7 PDE4B PIK3R5 PLAUR PROK2 PSEN1 PTAFR PTGER4 PTGIR PVR RAF1 RASGRP1 RGS1 RHOG RIPK2 RNF144B SCARF1 SCN1B SELL SEMA4D SERPINE1 SGMS2 SLC11A2 SLC1A2 SLC31A1 SLC31A2 SLC4A4 SLC7A1 SLC7A2 SPHK1 STAB1 TACR1 TACR3 TAPBP TIMP1 TLR1 TLR2 TLR3 TNFAIP6 TNFRSF1B TNFRSF9 VIP
